Paper: PMC8110583 (part 5 of 7)
Source: Rummagene, which extracts columns of genes from supplementary tables. Genes are given as human symbols even where the study used another organism, and not in the table's order.

Column: 41467_2021_22648_MOESM4_ESM.xlsx-PTEN_T47DvsA375-gene
Caption: in a human-induced pluripotent stem cell (iPSC)-derived neuronal cell line (glutamatergic patterned induced neurons [GPiNs]**2**)  Supplementary Data 2
Genes (563): ABCF1, ACAT1, ACIN1, ACSL3, ACTA1, ACTB, ACTBL2, ACTN1, ACTN3, ACTN4, ACTR3, ADAR, AGR2, AHNAK, AKAP8, ALDH18A1, ALDH1A3, ALDOA, ALDOC, ALYREF, AMOTL2, ANXA1, ANXA2, AP2A1, AP2B1, ARGLU1, ARID3B, ATAD3A, ATAD3B, ATIC, ATP1A1, ATP5F1A, ATP5F1B, ATP5F1C, ATP5PO, ATRX, ATXN2, ATXN2L, BANF1, BCLAF1, BRIX1, C1QBP, C1orf35, CALR, CALU, CAP1, CAPRIN1, CAPZA1, CAPZB, CASC3, CBX3, CBX5, CCT2, CCT4, CCT5, CCT6A, CDC37, CDC5L, CFL1, CGN, CGNL1, CHAF1B, CHD1, CHD4, CHD7, CHERP, CHLSN, CKAP4, CLIC1, CLTC, CNOT12, COL11A1, CREB1, CRIP2, CRYAB, CRYBG1, CSPG4, CT45A6, CTBP2, CTNNA1, CTNNB1, CTNND1, CTTN, CUX1, DAZAP1, DBN1, DBT, DCX, DDX1, DDX17, DDX18, DDX21, DDX27, DDX28, DDX3Y, DDX41, DDX5, DDX56, DDX6, DECR1, DHX15, DHX30, DHX9, DIMT1, DNAJA3, DNAJB11, DNAJC9, DPYSL2, DPYSL3, DSG2, DYNLL1, EBNA1BP2, EDC4, EEF1A1, EEF1D, EEF1G, EEF2, EFHD1, EFHD2, EFTUD2, EIF2S1, EIF2S2, EIF2S3, EIF4A1, EIF4A3, EIF4G1, EIF6, ELAVL1, ELOA, EMD, ENO1, EPB41, EPB41L3, EPB41L5, ERH, EWSR1, FAM120A, FARP1, FASN, FAU, FBL, FEN1, FLII, FLNA, FMR1, FTSJ3, FUBP1, FUBP3, FUS, FXR1, FXR2, G3BP1, G3BP2, GANAB, GAP43, GAPDH, GATA3, GATAD2B, GJA1, GNAO1, GNL3, GRHL2, GRN, GSTP1, GTPBP4, H1-0, H1-10, H1-3, H1-5, H2AC20, H2AZ2, H2BC18, H3-3A, H4C1, HADHA, HADHB, HDAC1, HDAC2, HDGF, HMGA1, HMGA2, HMGN1, HNRNPA0, HNRNPA1, HNRNPA2B1, HNRNPA3, HNRNPAB, HNRNPC, HNRNPD, HNRNPDL, HNRNPF, HNRNPH1, HNRNPH2, HNRNPH3, HNRNPK, HNRNPL, HNRNPM, HNRNPR, HNRNPU, HNRNPUL1, HNRNPUL2, HSD17B10, HSP90AA1, HSP90AB1, HSP90B1, HSPA1B, HSPA4, HSPA5, HSPA8, HSPA9, HSPB1, HSPD1, IDH2, IGF2BP1, IGF2BP2, IGF2BP3, IGFBP5, ILF2, ILF3, IMMT, IMPDH2, INA, JUP, KHDRBS1, KHSRP, KIF23, KPNA2, LACTB, LARP1, LDHA, LDHB, LEMD2, LEMD3, LIG3, LIMA1, LMNA, LMNB1, LMNB2, LMO7, LRPPRC, LRRC47, LRRC59, LRRFIP2, LSM12, LSM14B, LUC7L, LUC7L2, LUC7L3, LUZP1, LYAR, MACROH2A1, MACROH2A2, MAGEA4, MAP1B, MAP2, MAP6, MARCKS, MARCKSL1, MATR3, MDC1, MGP, MKI67, MOV10, MPRIP, MRPL22, MTA1, MTA2, MTAP, MTDH, MVP, MYH10, MYH14, MYH9, MYL12B, MYL6, MYL9, MYO18A, MYO1C, MYO1D, MYO6, NAP1L1, NASP, NAT10, NEFL, NEFM, NES, NFIC, NKAP, NKAPD1, NOL12, NONO, NOP16, NOP2, NOP56, NOP58, NPM1, NSFL1C, NSUN2, NUCLEOLIN, NUDT21, NUFIP2, NUMA1, NVL, P4HB, PA2G4, PABPC1, PABPC4, PABPN1, PAGE5, PARK7, PARP1, PAWR, PCBP2, PCNA, PDCD11, PDIA3, PDIA4, PDIA6, PDLIM7, PFN1, PGAM5, PGK1, PHB2, PHF6, PHGDH, PKM, PLCD3, PLOD3, PLRG1, PNN, POLDIP3, PPIA, PPP1R12A, PPP1R18, PPP1R9B, PRDX1, PRDX6, PRKRA, PRP4K, PRPF19, PRPF40A, PRPF8, PRPH, PRRC2A, PRRC2C, PRSS1, PSIP1, PSPC1, PTBP1, PTBP3, PTEN, PUF60, PURB, PYGB, RACGAP1, RAD23B, RAI14, RALY, RARS1, RBBP6, RBM10, RBM14, RBM15, RBM17, RBM25, RBM28, RBM39, RBM4, RBM8A, RBMX, RCC2, RCN2, RFC4, RP9, RPL10, RPL10A, RPL11, RPL12, RPL13, RPL13A, RPL14, RPL15, RPL17, RPL18, RPL18A, RPL19, RPL21, RPL22, RPL23, RPL23A, RPL24, RPL26, RPL27, RPL27A, RPL28, RPL3, RPL31, RPL34, RPL35, RPL36, RPL37A, RPL38, RPL4, RPL5, RPL6, RPL7, RPL7A, RPL8, RPL9, RPLP0, RPLP2, RPN1, RPS10, RPS11, RPS12, RPS13, RPS14, RPS15, RPS15A, RPS16, RPS17, RPS18, RPS19, RPS2, RPS20, RPS23, RPS24, RPS25, RPS26, RPS27A, RPS28, RPS3, RPS3A, RPS4X, RPS5, RPS6, RPS7, RPS8, RPS9, RPSA, RRBP1, RREB1, RSF1, RTCB, RTN4, RTRAF, RUVBL1, S100A13, SACK1H, SAFB, SATB1, SEC16A, SEPTIN2, SERBP1, SERPINH1, SET, SF1, SF3A3, SF3B1, SF3B2, SF3B3, SFPQ, SLC25A6, SLX9, SMARCA5, SMC3, SND1, SNRNP200, SNRNP70, SNRPA, SNU13, SON, SPATS2, SPECC1L, SPTAN1, SPTBN1, SPTBN2, SRP14, SRRM1, SRRM2, SRSF1, SRSF10, SRSF11, SRSF2, SRSF3, SRSF6, SRSF7, SRSF9, SSH1, SSRP1, STAU1, STAU2, STIP1, STOML2, SUGP2, SUN2, SUPT16H, SVIL, SYNCRIP, SYNPO, TAF15, TAF2, TAGLN2, TBC1D10B, TCOF1, TFAM, TFCP2, TFE3, TFG, TFRC, THRAP3, TJP1, TLN1, TMA16, TMOD3, TMPO, TNRC6B, TOP1, TOP2A, TOP2B, TPI1, TPM1, TPM4, TPT1, TRA2B, TRIM21, TRIM24, TRIM28, TRPS1, TSLIG3A, TSR1, TUBB, TUBB3, TUBB4A, TUFM, U2SURP, UACA, UBA1, UBAP2L, UBP1, UBTF, UCHL1, UPF1, USP10, VCP, VRK1, XRCC1, XRCC5, XRCC6, YAP1, YBX1, YBX3, YLPM1, YTHDF2, YTHDF3, YWHAB, YWHAE, YWHAG, YWHAQ, YWHAZ, ZC3HAV1, ZCCHC17, ZNF593

Column: 41467_2021_22648_MOESM4_ESM.xlsx-TDP-43vsIgG_A375-gene
Caption: in a human-induced pluripotent stem cell (iPSC)-derived neuronal cell line (glutamatergic patterned induced neurons [GPiNs]**2**)  Supplementary Data 2
Genes (502): AARS1, ABCF1, ACAT1, ACTA1, ACTB, ACTBL2, AGAP1, AGAP3, AGR2, AHCY, AHNAK, AKAP9, ALDH18A1, ALDOA, ALYREF, ANXA1, ANXA2, APRT, ARF3, ARGLU1, ARHGDIA, ATAD3A, ATAD3B, ATIC, ATP1A2, ATP5F1A, ATP5F1B, ATP5F1C, ATP5PB, ATP5PO, ATXN2, ATXN2L, BAIAP2, BASP1, BCLAF1, C1orf35, CALR, CAMKV, CAPRIN1, CAPZA1, CAPZB, CAV1, CAVIN1, CCT2, CCT3, CCT4, CCT5, CCT6A, CCT8, CDV3, CENPV, CEP170, CFL1, CGN, CGNL1, CIRBP, CKAP4, CLTC, COL11A1, CORO1B, CRIP2, CRMP1, CRYAB, CSE1L, CSPG4, CT45A6, CTIF, CTSD, DBN1, DDX1, DDX17, DDX21, DDX3X, DDX41, DDX5, DDX56, DDX6, DECR1, DHX15, DHX30, DHX9, DNAJC13, DPYSL2, DPYSL3, ECH1, EEF1A1, EEF1A2, EEF1D, EEF1G, EEF2, EFHD2, EFTUD2, EIF2S1, EIF2S3, EIF4A1, EIF4A3, EIF4G1, EIF5A, EIF6, ELAVL1, ELAVL2, ELAVL3, ELAVL4, EMD, ENO1, EPB41, EPB41L3, EPB41L5, EPRS1, ETFA, EWSR1, FAM120A, FAM120C, FARP1, FASN, FAU, FKBP4, FLII, FLNA, FMR1, FTSJ3, FUBP1, FUBP3, FUS, FXR1, FXR2, G3BP1, G3BP2, GANAB, GAP43, GAPDH, GDI1, GLUD1, GNL3, GRN, GSTP1, H1-0, H1-10, H1-3, H1-5, H2AC20, H2AZ2, H2BC21, H3-3A, H4C1, HADHA, HADHB, HDGF, HMGA1, HMGA2, HMGB1, HNRNPA0, HNRNPA1, HNRNPA2B1, HNRNPA3, HNRNPAB, HNRNPC, HNRNPD, HNRNPDL, HNRNPF, HNRNPH1, HNRNPH2, HNRNPH3, HNRNPK, HNRNPL, HNRNPM, HNRNPR, HNRNPU, HNRNPUL1, HSD17B10, HSP90AA1, HSP90AB1, HSP90B1, HSPA1B, HSPA4, HSPA5, HSPA8, HSPA9, HSPB1, HSPD1, IDH1, IDH2, IGF2BP1, IGF2BP2, IGF2BP3, ILF2, ILF3, IMMT, IMPDH2, INA, INPP5F, ITPRID2, JPT1, KHDRBS1, KHSRP, KIF21B, KPNB1, KTN1, LACTB, LARP1, LDHA, LDHB, LEMD2, LIG3, LIMA1, LLPH, LMNA, LMNB1, LRRC59, LRRFIP2, LSM12, LUC7L, LUC7L2, LUZP1, LYAR, MACROH2A1, MAGED2, MAGOH, MAP1B, MAP2, MAP4, MAP6, MAP7, MARCKS, MARCKSL1, MARK3, MATR3, MDH2, MGP, MOV10, MPRIP, MSI2, MTDH, MTHFD1, MTPN, MYEF2, MYH10, MYH14, MYH9, MYL12B, MYL6, MYL6B, MYO18A, MYO1C, MYO1D, MYO5A, NAP1L1, NASP, NAT10, NCBP1, NEFL, NEFM, NES, NHERF1, NKAP, NKAPD1, NME2, NOL12, NONO, NOP16, NOP56, NPM1, NUCLEOLIN, NUFIP2, NVL, P4HB, PA2G4, PABPC1, PABPC4, PABPN1, PAK2, PARK7, PARP1, PAWR, PCBP1, PCBP2, PCLO, PDE4DIP, PDHB, PDIA3, PDIA4, PDIA6, PFKP, PFN1, PFN2, PGAM5, PHB1, PHB2, PHF6, PHGDH, PKM, PLCD3, POLDIP3, PPA1, PPIA, PPP1CB, PPP1R12A, PPP1R18, PRDX1, PRDX2, PRKCSH, PRP4K, PRPF19, PRPF8, PRPH, PRRC2A, PRRC2C, PSMC5, PSMC6, PSPC1, PTBP1, PTBP3, PUF60, PYGB, RAB1B, RACK1, RAD23B, RAI14, RAN, RBBP6, RBM14, RBM39, RBMS1, RBMX, RP9, RPL10, RPL10A, RPL11, RPL12, RPL13, RPL14, RPL15, RPL17, RPL18, RPL19, RPL21, RPL22, RPL22L1, RPL23, RPL23A, RPL24, RPL26, RPL27, RPL27A, RPL28, RPL3, RPL31, RPL35, RPL36, RPL38, RPL4, RPL5, RPL6, RPL7, RPL7A, RPL8, RPL9, RPLP0, RPLP2, RPN2, RPS10, RPS11, RPS13, RPS14, RPS15, RPS15A, RPS16, RPS17, RPS18, RPS19, RPS2, RPS20, RPS23, RPS24, RPS25, RPS26, RPS28, RPS3, RPS3A, RPS4X, RPS5, RPS6, RPS7, RPS8, RPS9, RPSA, RRBP1, RRP12, RTCB, RTN4, RTRAF, RUVBL1, S100A6, SAFB, SATB1, SEPTIN7, SERBP1, SERPINH1, SET, SF3B1, SF3B2, SF3B3, SFPQ, SLC25A3, SLC25A6, SLIRP, SLX9, SNCG, SNRNP70, SNRPA, SON, SPECC1L, SPTAN1, SPTBN1, SQOR, SRP14, SRRM1, SRRM2, SRSF1, SRSF11, SRSF3, SRSF7, SRSF9, SSH1, STAU2, STIP1, SUN2, SUPT16H, SVIL, SYNCRIP, SYNM, TAF15, TAF2, TAGLN2, TARDBP, TBC1D10B, TBCA, TCOF1, TCP1, TFAM, TFG, TFRC, THRAP3, TJP1, TKT, TMA16, TMOD3, TMPO, TMSB10, TMSB4X, TNRC6B, TOP1, TOP2A, TOP2B, TPI1, TPM1, TPM2, TPM3, TPM4, TRIM21, TRIM28, TRPS1, TSLIG3A, TSR1, TUBA1A, TUBA1C, TUBB, TUBB2B, TUBB3, TUBB4A, TUBB4B, TUFM, UACA, UBA1, UBA52, UBAP2L, UBE2NL, UBTF, UCHL1, UPF1, UQCRC2, USP10, VCL, VCP, VRK1, WTAP, XRCC1, XRCC5, XRCC6, YBX1, YBX3, YTHDF1, YTHDF2, YWHAB, YWHAE, YWHAG, YWHAH, YWHAQ, YWHAZ, ZC3H11A, ZCCHC17, ZNF593

Column: 41467_2021_22648_MOESM4_ESM.xlsx-TDP-43vsIgG_G401-gene
Caption: in a human-induced pluripotent stem cell (iPSC)-derived neuronal cell line (glutamatergic patterned induced neurons [GPiNs]**2**)  Supplementary Data 2
Genes (531): AARS1, ABCF1, ACAT1, ACTA1, ACTB, ACTBL2, ACTN4, ADD1, AGAP1, AGAP3, AHCY, AHNAK, AKAP8, AKAP9, ALDH18A1, ALDOA, ALYREF, ANXA1, ANXA2, APEX1, APRT, ARF3, ARGLU1, ARHGDIA, ARID3B, ATAD3A, ATAD3B, ATIC, ATP1A2, ATP5F1A, ATP5F1B, ATP5F1C, ATP5PB, ATP5PO, ATXN2, ATXN2L, BAIAP2, BASP1, BCLAF1, C1orf35, CALR, CAMKV, CAPRIN1, CAPZA1, CAPZA2, CAPZB, CAV1, CAVIN1, CCT2, CCT3, CCT4, CCT5, CCT6A, CCT7, CCT8, CDC5L, CDV3, CENPV, CEP170, CFL1, CGN, CGNL1, CHLSN, CIRBP, CKAP4, CKB, CLTC, COL11A1, CORO1B, CRIP2, CRYAB, CSE1L, CT45A6, CTIF, CTSD, DAPK3, DARS1, DBN1, DDX1, DDX17, DDX21, DDX3X, DDX41, DDX5, DDX56, DDX6, DECR1, DHX15, DHX30, DHX9, DNAJC13, DPYSL2, DPYSL3, ECH1, EEF1A1, EEF1A2, EEF1D, EEF1G, EEF2, EFHD1, EFHD2, EFTUD2, EIF2S1, EIF2S2, EIF2S3, EIF4A1, EIF4A3, EIF4G1, EIF5A, EIF6, ELAVL1, ELAVL2, ELAVL3, ELAVL4, EMD, ENO1, EPB41, EPB41L3, EPB41L5, EPRS1, ETFA, EWSR1, FAM120A, FAM120C, FARP1, FASN, FAU, FKBP4, FLII, FLNA, FMNL2, FMR1, FTSJ3, FUBP1, FUBP3, FUS, FXR1, FXR2, G3BP1, G3BP2, GANAB, GAP43, GAPDH, GDI1, GJA1, GLUD1, GMPS, GNL3, GRN, GSTP1, H1-0, H1-10, H1-3, H1-5, H2AC20, H2AZ2, H2BC21, H3-3A, H4C1, HADHA, HADHB, HDGF, HEXB, HMGA1, HMGA2, HMGB1, HNRNPA0, HNRNPA1, HNRNPA2B1, HNRNPA3, HNRNPAB, HNRNPC, HNRNPD, HNRNPDL, HNRNPF, HNRNPH1, HNRNPH2, HNRNPH3, HNRNPK, HNRNPL, HNRNPM, HNRNPR, HNRNPU, HNRNPUL1, HSD17B10, HSP90AA1, HSP90AB1, HSP90B1, HSPA12A, HSPA1B, HSPA4, HSPA5, HSPA8, HSPA9, HSPB1, HSPD1, IDH1, IDH2, IGF2BP1, IGF2BP2, IGF2BP3, IGFBP5, ILF2, ILF3, IMMT, IMPDH2, INA, INPP5F, JPT1, KHDRBS1, KHSRP, KIF21B, KIF2A, KPNB1, KTN1, LACTB, LARP1, LASP1, LDHA, LDHB, LEMD2, LIG3, LIMA1, LLPH, LMNA, LMNB1, LRRC59, LRRFIP2, LSM12, LSM14B, LUC7L, LUC7L2, LUZP1, LYAR, MACROH2A1, MAGOH, MAP1B, MAP2, MAP4, MAP6, MAP7, MARCKS, MARCKSL1, MARK3, MATR3, MDH2, MGP, MOV10, MPRIP, MSI2, MTDH, MTHFD1, MTPN, MYEF2, MYH10, MYH14, MYH9, MYL12B, MYL6, MYL6B, MYO18A, MYO1C, MYO1D, MYO5A, NAP1L1, NAP1L4, NASP, NAT10, NCBP1, NECAB2, NEFL, NEFM, NES, NEXN, NHERF1, NKAP, NKAPD1, NME2, NOL12, NONO, NOP16, NOP56, NPM1, NUCLEOLIN, NUFIP2, NVL, P4HB, PA2G4, PABPC1, PABPC4, PABPN1, PAK2, PARK7, PARP1, PAWR, PCBP1, PCBP2, PCLO, PDE4DIP, PDHB, PDIA3, PDIA4, PDIA6, PFN1, PFN2, PGAM5, PHB1, PHB2, PHF6, PHGDH, PKM, PLCD3, PLIN3, POLDIP3, PPA1, PPIA, PPP1CB, PPP1R12A, PPP1R18, PPP1R9B, PRDX1, PRDX2, PRKCSH, PRKRA, PRP4K, PRPF19, PRPF8, PRPH, PRRC2A, PRRC2C, PSMC5, PSMC6, PSPC1, PTBP1, PTBP3, PUF60, RAB14, RAB1B, RACK1, RAD23B, RAI14, RAN, RAPGEF4, RBBP6, RBM14, RBM39, RBMS1, RBMX, RP9, RPA1, RPL10, RPL10A, RPL11, RPL12, RPL13, RPL14, RPL15, RPL17, RPL18, RPL19, RPL21, RPL22, RPL22L1, RPL23, RPL23A, RPL24, RPL26, RPL27, RPL27A, RPL28, RPL3, RPL31, RPL35, RPL36, RPL38, RPL4, RPL5, RPL6, RPL7, RPL7A, RPL8, RPL9, RPLP0, RPLP2, RPN2, RPS10, RPS11, RPS13, RPS14, RPS15, RPS15A, RPS16, RPS17, RPS18, RPS19, RPS2, RPS20, RPS23, RPS24, RPS25, RPS26, RPS28, RPS3, RPS3A, RPS4X, RPS5, RPS6, RPS7, RPS8, RPS9, RPSA, RRBP1, RRP12, RTCB, RTN4, RTRAF, S100A6, SAFB, SATB1, SEPTIN7, SERBP1, SERPINH1, SET, SF3B1, SF3B2, SF3B3, SFPQ, SLC25A3, SLC25A6, SLIRP, SLX9, SNCA, SNCG, SNRNP70, SNRPA, SON, SPECC1L, SPTAN1, SPTBN1, SQOR, SRP14, SRRM1, SRRM2, SRSF1, SRSF11, SRSF3, SRSF7, SRSF9, SSH1, STAU2, STIP1, SUN2, SUPT16H, SVIL, SYNCRIP, SYT1, SYT2, SYT7, TAF15, TAF2, TAGLN2, TARDBP, TBC1D10B, TBCA, TCOF1, TCP1, TFAM, TFG, TFRC, THRAP3, TJP1, TMA16, TMOD3, TMPO, TMSB10, TMSB4X, TNRC6B, TOP1, TOP2A, TOP2B, TPI1, TPM1, TPM2, TPM3, TPM4, TRIM21, TRIM28, TRPS1, TSLIG3A, TSR1, TUBA1A, TUBA1C, TUBA4B, TUBB, TUBB2B, TUBB3, TUBB4A, TUBB4B, TUFM, UACA, UBA1, UBA52, UBAP2L, UBE2NL, UBTF, UCHL1, UPF1, UQCRC1, UQCRC2, VCL, VCP, VRK1, WTAP, XRCC1, XRCC5, XRCC6, YBX1, YBX3, YLPM1, YTHDF1, YTHDF2, YWHAB, YWHAE, YWHAG, YWHAH, YWHAQ, YWHAZ, ZC2HC1A, ZC3H11A, ZCCHC17, ZNF593

Column: 41467_2021_22648_MOESM4_ESM.xlsx-TDP-43vsIgG_GPiN-gene
Caption: in a human-induced pluripotent stem cell (iPSC)-derived neuronal cell line (glutamatergic patterned induced neurons [GPiNs]**2**)  Supplementary Data 2
Genes (491): ABCF1, ACAT1, ACTA1, ACTB, ACTBL2, ACTN4, ADD1, ADIRF, AGAP1, AGAP3, AHNAK, AKAP9, ALDH18A1, ALDOA, ALYREF, ANK2, ANXA1, ANXA2, ARF3, ARGLU1, ARHGDIA, ARID3B, ATAD3A, ATAD3B, ATIC, ATP1A1, ATP1A2, ATP5F1A, ATP5F1B, ATP5F1C, ATP5PB, ATP5PO, ATXN2, ATXN2L, BAIAP2, BASP1, BCLAF1, BSN, C1orf35, CALR, CAMKV, CAPRIN1, CAPZA1, CAPZB, CAV1, CCT2, CCT3, CCT4, CCT5, CCT6A, CCT8, CDC5L, CENPV, CEP170, CFL1, CGNL1, CIRBP, CKAP4, CKB, CLTC, CMAS, COL11A1, CRIP2, CRMP1, CRYAB, CSE1L, CT45A6, CTIF, CTSD, DBN1, DDX1, DDX17, DDX3X, DDX41, DDX5, DDX56, DDX6, DECR1, DHX15, DHX30, DHX9, DNAJC13, DPYSL2, DPYSL3, ECH1, EEF1A1, EEF1A2, EEF1D, EEF2, EFHD1, EFHD2, EFTUD2, EIF2S1, EIF2S2, EIF2S3, EIF4A1, EIF4A3, EIF4G1, EIF5A, EIF6, ELAVL1, ELAVL2, ELAVL3, ELAVL4, EMD, ENO1, EPB41, EPB41L3, EPB41L5, EPRS1, ETFA, EWSR1, FAM120A, FAM120C, FARP1, FASN, FAU, FKBP4, FLII, FLNA, FMNL2, FMR1, FUBP3, FUS, FXR1, FXR2, G3BP1, G3BP2, GAP43, GAPDH, GATA3, GDI1, GNL3, GSTP1, H1-0, H1-10, H1-3, H1-5, H2AC20, H2AZ2, H2BC21, H3-3A, H4C1, HADHA, HMGA2, HMGB1, HNRNPA0, HNRNPA1, HNRNPA2B1, HNRNPA3, HNRNPAB, HNRNPC, HNRNPD, HNRNPDL, HNRNPF, HNRNPH1, HNRNPH2, HNRNPH3, HNRNPK, HNRNPL, HNRNPM, HNRNPR, HNRNPU, HNRNPUL1, HP1BP3, HSD17B10, HSP90AA1, HSP90AB1, HSP90B1, HSPA12A, HSPA1B, HSPA4, HSPA5, HSPA8, HSPA9, HSPB1, HSPD1, HYOU1, IDH1, IDH2, IGF2BP1, IGF2BP2, IGF2BP3, IGFBP5, ILF2, ILF3, IMMT, IMPDH2, INA, INPP5F, JPT1, KHDRBS1, KHSRP, KIF21B, KIF2A, KPNB1, LACTB, LARP1, LASP1, LDHA, LDHB, LEMD2, LIG3, LIMA1, LLPH, LMNA, LMNB1, LRRC59, LRRFIP2, LSM12, LUC7L, LUC7L2, LUZP1, MACROH2A1, MAGED2, MAGOH, MAP1B, MAP2, MAP4, MAP6, MAP7, MARCKS, MARCKSL1, MARK1, MARK3, MATR3, MDH2, MGP, MPRIP, MRPL22, MSI2, MTDH, MTPN, MYEF2, MYH10, MYH14, MYH9, MYL12B, MYL6, MYO18A, MYO1C, MYO1D, MYO5A, NAP1L1, NAP1L4, NASP, NAT10, NCBP1, NECAB2, NEFL, NEFM, NES, NKAP, NME2, NOL12, NONO, NOP16, NOP56, NPM1, NUCLEOLIN, NUFIP2, P4HB, PA2G4, PABPC1, PABPC4, PABPN1, PAK2, PARK7, PARP1, PAWR, PCBP1, PCBP2, PCLO, PDE4DIP, PDIA3, PDIA4, PFN1, PFN2, PGAM5, PHB1, PHB2, PHF6, PKM, PLCD3, PLIN3, POLDIP3, PPIA, PPP1CB, PPP1R12A, PRDX1, PRDX2, PRKCSH, PRKRA, PRP4K, PRPF19, PRPF8, PRPH, PRRC2A, PRRC2C, PSMC5, PSPC1, PTBP1, PTBP3, PUF60, PYGB, RAB14, RAB1B, RACK1, RAD23B, RAI14, RAN, RAPGEF4, RBBP6, RBM14, RBM39, RBMS1, RBMX, RP9, RPL10, RPL10A, RPL11, RPL12, RPL13, RPL15, RPL17, RPL18, RPL19, RPL21, RPL22, RPL22L1, RPL23, RPL23A, RPL24, RPL26, RPL27, RPL27A, RPL28, RPL3, RPL31, RPL35, RPL36, RPL38, RPL4, RPL5, RPL6, RPL7, RPL7A, RPL8, RPL9, RPLP0, RPLP2, RPN2, RPS10, RPS11, RPS13, RPS14, RPS15, RPS15A, RPS16, RPS17, RPS18, RPS19, RPS2, RPS20, RPS23, RPS24, RPS25, RPS26, RPS28, RPS3, RPS3A, RPS4X, RPS5, RPS6, RPS7, RPS8, RPS9, RPSA, RRBP1, RRP12, RTCB, RTN4, RTRAF, S100A6, SAFB, SATB1, SEPTIN7, SERBP1, SERPINH1, SET, SF3B1, SF3B2, SF3B3, SFPQ, SLC25A3, SLC25A6, SLIRP, SLX9, SNCG, SNRNP70, SNRPA, SON, SPECC1L, SPTAN1, SPTBN1, SQOR, SRP14, SRRM1, SRRM2, SRSF1, SRSF11, SRSF3, SRSF7, SRSF9, SSH1, STAU2, STIP1, SUPT16H, SVIL, SYNCRIP, SYT1, SYT2, SYT7, TAF15, TAF2, TAGLN2, TARDBP, TBC1D10B, TBCA, TCOF1, TCP1, TFAM, TFG, TFRC, THRAP3, TJP1, TMA16, TMOD3, TMPO, TMSB10, TMSB4X, TNRC6B, TOP1, TOP2A, TOP2B, TPI1, TPM1, TPM3, TPM4, TRIM21, TRIM28, TRPS1, TSLIG3A, TSR1, TUBA1A, TUBA1C, TUBA4B, TUBB, TUBB2A, TUBB2B, TUBB3, TUBB4A, TUBB4B, TUFM, UACA, UBA1, UBA52, UBAP2L, UBE2NL, UBTF, UCHL1, UPF1, UQCRC2, VCL, VCP, VRK1, WTAP, XRCC5, XRCC6, YBX1, YBX3, YTHDF2, YWHAB, YWHAE, YWHAG, YWHAH, YWHAQ, YWHAZ, ZC2HC1A, ZCCHC17, ZNF593

Column: 41467_2021_22648_MOESM4_ESM.xlsx-TDP-43vsIgG_T47D-gene
Caption: in a human-induced pluripotent stem cell (iPSC)-derived neuronal cell line (glutamatergic patterned induced neurons [GPiNs]**2**)  Supplementary Data 2
Genes (513): AARS1, ABCF1, ACAT1, ACTA1, ACTB, ACTBL2, ACTN4, ADIRF, AGAP1, AGAP3, AGR2, AHCY, AHNAK, AKAP9, ALDH18A1, ALDOA, ALYREF, ANXA1, ANXA2, ANXA5, APRT, ARF3, ARGLU1, ARHGDIA, ATAD3A, ATAD3B, ATIC, ATP1A1, ATP1A2, ATP5F1A, ATP5F1B, ATP5F1C, ATP5PB, ATP5PO, ATXN2, ATXN2L, BAIAP2, BASP1, BCLAF1, C1orf35, CALR, CAMKV, CAPRIN1, CAPZA1, CAPZB, CAV1, CAVIN1, CCT2, CCT3, CCT4, CCT5, CCT6A, CCT7, CCT8, CDV3, CEP170, CFL1, CGN, CGNL1, CIRBP, CKAP4, CKB, CLTC, COL11A1, CORO1B, CRIP2, CRYAB, CSE1L, CT45A6, CTIF, CTSD, DARS1, DBN1, DDX1, DDX17, DDX21, DDX3X, DDX41, DDX5, DDX56, DDX6, DECR1, DHX15, DHX30, DHX9, DNAJC13, DPYSL2, ECH1, EEF1A1, EEF1A2, EEF1D, EEF1G, EEF2, EFHD1, EFHD2, EFTUD2, EIF2S1, EIF2S3, EIF4A1, EIF4A3, EIF4G1, EIF5A, EIF6, ELAVL1, ELAVL2, ELAVL3, EMD, ENO1, EPB41, EPB41L3, EPB41L5, EPRS1, ETFA, EWSR1, FAM120A, FAM120C, FARP1, FASN, FAU, FKBP4, FLII, FLNA, FMR1, FTSJ3, FUBP1, FUBP3, FUS, FXR1, FXR2, G3BP1, G3BP2, GANAB, GAP43, GAPDH, GATA3, GDI1, GLUD1, GMPS, GNL3, GRN, GSTM3, GSTP1, H1-0, H1-10, H1-3, H1-5, H2AC20, H2AZ2, H2BC21, H3-3A, H4C1, HADHA, HADHB, HDGF, HMGA1, HMGA2, HMGB1, HNRNPA0, HNRNPA1, HNRNPA2B1, HNRNPA3, HNRNPAB, HNRNPC, HNRNPD, HNRNPDL, HNRNPF, HNRNPH1, HNRNPH2, HNRNPH3, HNRNPK, HNRNPL, HNRNPM, HNRNPR, HNRNPU, HNRNPUL1, HSD17B10, HSP90AA1, HSP90AB1, HSP90B1, HSPA12A, HSPA1B, HSPA4, HSPA5, HSPA8, HSPA9, HSPB1, HSPD1, HYOU1, IDH1, IDH2, IGF2BP1, IGF2BP2, IGF2BP3, ILF2, ILF3, IMMT, IMPDH2, INA, INPP5F, JPT1, KHDRBS1, KHSRP, KIF21B, KPNB1, KTN1, LACTB, LARP1, LASP1, LDHA, LDHB, LEMD2, LIG3, LIMA1, LLPH, LMNA, LMNB1, LRRC59, LRRFIP2, LSM12, LSM14B, LUC7L, LUC7L2, LUZP1, LYAR, MACROH2A1, MAGED2, MAGOH, MAP1B, MAP2, MAP4, MAP6, MAP7, MARCKS, MARCKSL1, MATR3, MDH2, MGP, MOV10, MPRIP, MSI2, MTDH, MTHFD1, MTPN, MYH10, MYH14, MYH9, MYL12B, MYL6, MYL6B, MYO18A, MYO1C, MYO1D, MYO5A, NAP1L1, NAP1L4, NASP, NAT10, NCBP1, NEFL, NEFM, NES, NHERF1, NKAP, NKAPD1, NME2, NOL12, NONO, NOP16, NOP56, NPM1, NUCLEOLIN, NUFIP2, NVL, P4HB, PA2G4, PABPC1, PABPC4, PABPN1, PAK2, PARK7, PARP1, PAWR, PCBP1, PCBP2, PCLO, PDE4DIP, PDHB, PDIA3, PDIA4, PDIA6, PFKP, PFN1, PFN2, PGAM5, PHB1, PHB2, PHF6, PHGDH, PKM, PLCD3, PLIN3, POLDIP3, PPA1, PPIA, PPP1CB, PPP1R12A, PPP1R18, PPP1R9B, PRDX1, PRDX2, PRKCSH, PRP4K, PRPF19, PRPF8, PRPH, PRRC2A, PRRC2C, PSMC5, PSMC6, PSPC1, PTBP1, PTBP3, PUF60, PYGB, RAB14, RAB1B, RACK1, RAD23B, RAI14, RAN, RBBP6, RBM14, RBM39, RBMS1, RBMX, RP9, RPA1, RPL10, RPL10A, RPL11, RPL12, RPL13, RPL14, RPL15, RPL17, RPL18, RPL19, RPL21, RPL22, RPL22L1, RPL23, RPL23A, RPL24, RPL26, RPL27, RPL27A, RPL28, RPL3, RPL31, RPL35, RPL36, RPL38, RPL4, RPL5, RPL6, RPL7, RPL7A, RPL8, RPL9, RPLP0, RPLP2, RPN2, RPS10, RPS11, RPS13, RPS14, RPS15, RPS15A, RPS16, RPS17, RPS18, RPS19, RPS2, RPS20, RPS23, RPS24, RPS25, RPS26, RPS28, RPS3, RPS3A, RPS4X, RPS5, RPS6, RPS7, RPS8, RPS9, RPSA, RRBP1, RRP12, RTCB, RTN4, RTRAF, RUVBL1, S100A6, SAFB, SATB1, SEPTIN7, SERBP1, SERPINH1, SET, SF3B1, SF3B2, SF3B3, SFPQ, SLC25A3, SLC25A6, SLIRP, SLX9, SNCG, SNRPA, SON, SPECC1L, SPTAN1, SPTBN1, SQOR, SRP14, SRRM1, SRRM2, SRSF1, SRSF11, SRSF3, SRSF7, SRSF9, SSH1, STAU2, STIP1, SUN2, SUPT16H, SVIL, SYNCRIP, TAF15, TAF2, TAGLN2, TARDBP, TBC1D10B, TBCA, TCOF1, TCP1, TFAM, TFG, TFRC, THRAP3, TJP1, TKT, TMA16, TMOD3, TMPO, TMSB10, TMSB4X, TNRC6B, TOP1, TOP2A, TOP2B, TPI1, TPM1, TPM2, TPM3, TPM4, TRIM21, TRIM28, TRPS1, TSLIG3A, TSR1, TUBA1A, TUBA1C, TUBA4B, TUBB, TUBB2B, TUBB3, TUBB4A, TUBB4B, TUFM, UACA, UBA1, UBA52, UBAP2L, UBE2NL, UBTF, UCHL1, UPF1, UQCRC1, UQCRC2, USP10, VCL, VCP, VRK1, WTAP, XRCC1, XRCC5, XRCC6, YBX1, YBX3, YTHDF1, YTHDF2, YWHAB, YWHAE, YWHAH, YWHAQ, YWHAZ, ZC2HC1A, ZCCHC17, ZNF593

Column: 41467_2021_22648_MOESM4_ESM.xlsx-TDP-43_G401vsA375-gene
Caption: in a human-induced pluripotent stem cell (iPSC)-derived neuronal cell line (glutamatergic patterned induced neurons [GPiNs]**2**)  Supplementary Data 2
Genes (383): ABCF1, ACTB, ACTBL2, ACTN4, ADD1, AGAP1, AGAP3, AKAP8, AKAP9, ALYREF, ANXA1, ANXA2, ARGLU1, ARID3B, ATAD3A, ATP5F1A, ATP5F1B, ATP5PO, ATXN2, ATXN2L, BAIAP2, BASP1, BCLAF1, C1orf35, CAMKV, CAPRIN1, CAPZA1, CAPZA2, CAPZB, CAV1, CDC5L, CENPV, CEP170, CFL1, CGN, CGNL1, CHLSN, CKAP4, COL11A1, CRIP2, CRYAB, CT45A6, CTIF, DAPK3, DBN1, DDX1, DDX17, DDX3X, DDX41, DDX5, DDX56, DDX6, DECR1, DHX15, DHX30, DHX9, DNAJC13, DPYSL2, DPYSL3, EEF1A1, EFHD1, EFHD2, EFTUD2, EIF2S1, EIF2S2, EIF4A1, EIF4A3, EIF4G1, ELAVL1, ELAVL2, ELAVL3, ELAVL4, EMD, ENO1, EPB41, EPB41L3, EPB41L5, EWSR1, FAM120A, FAM120C, FARP1, FAU, FLII, FLNA, FMNL2, FMR1, FTSJ3, FUBP3, FUS, FXR1, FXR2, G3BP1, G3BP2, GAP43, GAPDH, GDI1, GJA1, H1-0, H1-10, H1-3, H1-5, H2AC20, H2AZ2, H2BC21, H3-3A, H4C1, HADHA, HMGA1, HMGA2, HNRNPA0, HNRNPA1, HNRNPA2B1, HNRNPA3, HNRNPAB, HNRNPC, HNRNPD, HNRNPDL, HNRNPF, HNRNPH1, HNRNPH2, HNRNPH3, HNRNPK, HNRNPL, HNRNPM, HNRNPR, HNRNPU, HNRNPUL1, HSP90AB1, HSPA12A, HSPA5, HSPA8, HSPA9, HSPB1, HSPD1, IGF2BP1, IGF2BP2, IGF2BP3, IGFBP5, ILF2, ILF3, IMMT, INA, INPP5F, ITPRID2, KHDRBS1, KHSRP, KIF21B, KIF2A, LACTB, LARP1, LEMD2, LIG3, LIMA1, LMNA, LMNB1, LRRC59, LRRFIP2, LSM12, LSM14B, LUC7L2, LUZP1, LYAR, MACROH2A1, MAGOH, MAP1B, MAP2, MAP6, MARCKS, MARCKSL1, MARK3, MATR3, MGP, MOV10, MPRIP, MSI2, MTDH, MYEF2, MYH10, MYH14, MYH9, MYL12B, MYL6, MYL6B, MYO18A, MYO1C, MYO1D, MYO5A, NCBP1, NECAB2, NEFL, NEFM, NES, NEXN, NKAP, NKAPD1, NONO, NOP16, NOP56, NPM1, NUCLEOLIN, NUFIP2, NVL, PABPC1, PABPC4, PABPN1, PARP1, PAWR, PCBP2, PCLO, PDE4DIP, PGAM5, PHF6, PKM, PLCD3, POLDIP3, PPP1CB, PPP1R12A, PPP1R18, PPP1R9B, PRKRA, PRP4K, PRPF19, PRPF8, PRPH, PRRC2A, PRRC2C, PSPC1, PTBP1, PTBP3, PUF60, RAI14, RAPGEF4, RBBP6, RBM14, RBM39, RBMS1, RBMX, RP9, RPA1, RPL10, RPL10A, RPL11, RPL12, RPL13, RPL14, RPL15, RPL17, RPL18, RPL19, RPL21, RPL22, RPL23, RPL23A, RPL24, RPL27, RPL27A, RPL28, RPL3, RPL35, RPL38, RPL4, RPL5, RPL6, RPL7, RPL7A, RPL8, RPL9, RPLP0, RPLP2, RPS10, RPS11, RPS13, RPS14, RPS15, RPS15A, RPS16, RPS17, RPS18, RPS19, RPS2, RPS20, RPS23, RPS24, RPS25, RPS26, RPS28, RPS3, RPS3A, RPS4X, RPS5, RPS6, RPS7, RPS8, RPS9, RPSA, RRBP1, RRP12, RTCB, RTRAF, SAFB, SATB1, SF3B1, SF3B2, SF3B3, SFPQ, SLC25A3, SLC25A6, SLX9, SNRNP70, SNRPA, SON, SPECC1L, SPTAN1, SPTBN1, SRP14, SRRM1, SRRM2, SRSF1, SRSF3, SRSF7, SRSF9, SSH1, STAU2, SUN2, SUPT16H, SVIL, SYNCRIP, SYNM, SYT1, SYT2, SYT7, TAF15, TAF2, TARDBP, TBC1D10B, TCOF1, TFAM, TFG, THRAP3, TJP1, TMA16, TMOD3, TMPO, TNRC6B, TOP1, TOP2A, TOP2B, TPM1, TPM2, TPM3, TPM4, TRIM28, TRPS1, TSLIG3A, TSR1, TUBA1C, TUBB, TUBB3, TUBB4A, TUFM, UACA, UBAP2L, UBTF, UCHL1, UPF1, USP10, VCP, VRK1, WTAP, XRCC1, XRCC6, YBX1, YBX3, YLPM1, YTHDF1, YTHDF2, YWHAG, YWHAQ, YWHAZ, ZC2HC1A, ZC3H11A, ZCCHC17, ZNF593

Column: 41467_2021_22648_MOESM4_ESM.xlsx-TDP-43_G401vsT47D-gene
Caption: in a human-induced pluripotent stem cell (iPSC)-derived neuronal cell line (glutamatergic patterned induced neurons [GPiNs]**2**)  Supplementary Data 2
Genes (383): ABCF1, ACTB, ACTBL2, ACTN4, ADD1, AGAP1, AGAP3, AKAP8, AKAP9, ALYREF, ANXA1, ANXA2, ARGLU1, ARID3B, ATAD3A, ATP1A1, ATP5F1A, ATP5F1B, ATP5PO, ATXN2, ATXN2L, BAIAP2, BASP1, BCLAF1, C1orf35, CAMKV, CAPRIN1, CAPZA1, CAPZA2, CAPZB, CAV1, CDC5L, CENPV, CEP170, CFL1, CGN, CGNL1, CHLSN, CKAP4, COL11A1, CRIP2, CRYAB, CT45A6, CTIF, DAPK3, DBN1, DDX1, DDX17, DDX3X, DDX41, DDX5, DDX56, DDX6, DECR1, DHX15, DHX30, DHX9, DNAJC13, DPYSL2, DPYSL3, EEF1A1, EFHD1, EFHD2, EFTUD2, EIF2S1, EIF2S2, EIF4A1, EIF4A3, EIF4G1, ELAVL1, ELAVL2, ELAVL3, ELAVL4, EMD, ENO1, EPB41, EPB41L3, EPB41L5, EWSR1, FAM120A, FAM120C, FARP1, FAU, FLII, FLNA, FMNL2, FMR1, FTSJ3, FUBP3, FUS, FXR1, FXR2, G3BP1, G3BP2, GAP43, GAPDH, GATA3, GDI1, GJA1, H1-0, H1-10, H1-3, H1-5, H2AC20, H2AZ2, H2BC21, H3-3A, H4C1, HADHA, HMGA1, HMGA2, HNRNPA0, HNRNPA1, HNRNPA2B1, HNRNPA3, HNRNPAB, HNRNPC, HNRNPD, HNRNPDL, HNRNPF, HNRNPH1, HNRNPH2, HNRNPH3, HNRNPK, HNRNPL, HNRNPM, HNRNPR, HNRNPU, HNRNPUL1, HSP90AB1, HSPA12A, HSPA5, HSPA8, HSPA9, HSPB1, HSPD1, IGF2BP1, IGF2BP2, IGF2BP3, IGFBP5, ILF2, ILF3, INA, INPP5F, KHDRBS1, KHSRP, KIF21B, KIF2A, LACTB, LARP1, LEMD2, LIG3, LIMA1, LMNA, LMNB1, LRRC59, LRRFIP2, LSM12, LSM14B, LUC7L2, LUZP1, LYAR, MACROH2A1, MAGED2, MAGOH, MAP1B, MAP2, MAP6, MARCKS, MARCKSL1, MARK3, MATR3, MGP, MOV10, MPRIP, MSI2, MTDH, MYEF2, MYH10, MYH14, MYH9, MYL12B, MYL6, MYL6B, MYO18A, MYO1C, MYO1D, MYO5A, NCBP1, NECAB2, NEFL, NEFM, NES, NEXN, NKAP, NKAPD1, NONO, NOP16, NOP56, NPM1, NUCLEOLIN, NUFIP2, NVL, PABPC1, PABPC4, PABPN1, PARP1, PAWR, PCBP2, PCLO, PDE4DIP, PGAM5, PHF6, PKM, PLCD3, POLDIP3, PPP1CB, PPP1R12A, PPP1R18, PPP1R9B, PRKRA, PRP4K, PRPF19, PRPF8, PRPH, PRRC2A, PRRC2C, PSPC1, PTBP1, PTBP3, PUF60, RAI14, RAPGEF4, RBBP6, RBM14, RBM39, RBMS1, RBMX, RP9, RPA1, RPL10, RPL10A, RPL11, RPL12, RPL13, RPL14, RPL15, RPL17, RPL18, RPL19, RPL21, RPL22, RPL23, RPL23A, RPL24, RPL27, RPL27A, RPL28, RPL3, RPL35, RPL38, RPL4, RPL5, RPL6, RPL7, RPL7A, RPL8, RPL9, RPLP0, RPLP2, RPS10, RPS11, RPS13, RPS14, RPS15, RPS15A, RPS16, RPS17, RPS18, RPS19, RPS2, RPS20, RPS23, RPS24, RPS25, RPS26, RPS28, RPS3, RPS3A, RPS4X, RPS5, RPS6, RPS7, RPS8, RPS9, RPSA, RRBP1, RRP12, RTCB, RTRAF, SAFB, SATB1, SF3B1, SF3B2, SF3B3, SFPQ, SLC25A3, SLC25A6, SLX9, SNRNP70, SNRPA, SON, SPECC1L, SPTAN1, SPTBN1, SRP14, SRRM1, SRRM2, SRSF1, SRSF3, SRSF7, SRSF9, SSH1, STAU2, SUN2, SUPT16H, SVIL, SYNCRIP, SYT1, SYT2, SYT7, TAF15, TAF2, TARDBP, TBC1D10B, TCOF1, TFAM, TFG, THRAP3, TJP1, TMA16, TMOD3, TMPO, TNRC6B, TOP1, TOP2A, TOP2B, TPM1, TPM2, TPM3, TPM4, TRIM28, TRPS1, TSLIG3A, TSR1, TUBA1C, TUBB, TUBB3, TUBB4A, TUFM, UACA, UBAP2L, UBTF, UCHL1, UPF1, USP10, VCP, VRK1, WTAP, XRCC1, XRCC6, YBX1, YBX3, YLPM1, YTHDF1, YTHDF2, YWHAG, YWHAQ, YWHAZ, ZC2HC1A, ZC3H11A, ZCCHC17, ZNF593

Column: 41467_2021_22648_MOESM4_ESM.xlsx-TDP-43_GPiNvsA375-gene
Caption: in a human-induced pluripotent stem cell (iPSC)-derived neuronal cell line (glutamatergic patterned induced neurons [GPiNs]**2**)  Supplementary Data 2
Genes (384): ABCF1, ACTB, ACTBL2, ACTN4, ADD1, AGAP1, AGAP3, AKAP9, ALYREF, ANK2, ANXA1, ANXA2, ARGLU1, ARID3B, ATAD3A, ATP1A1, ATP5F1A, ATP5F1B, ATP5F1C, ATP5PO, ATXN2, ATXN2L, BAIAP2, BASP1, BCLAF1, BSN, C1orf35, CAMKV, CAPRIN1, CAPZA1, CAPZB, CAV1, CDC5L, CENPV, CEP170, CFL1, CGN, CGNL1, CKAP4, CKB, CMAS, COL11A1, CRIP2, CRMP1, CT45A6, CTIF, DBN1, DDX1, DDX17, DDX3X, DDX41, DDX5, DDX56, DDX6, DECR1, DHX15, DHX30, DHX9, DNAJC13, DPYSL2, DPYSL3, EEF1A1, EFHD1, EFHD2, EFTUD2, EIF2S1, EIF2S2, EIF4A1, EIF4A3, EIF4G1, ELAVL1, ELAVL2, ELAVL3, ELAVL4, EMD, ENO1, EPB41, EPB41L3, EPB41L5, EWSR1, FAM120A, FAM120C, FARP1, FAU, FLII, FLNA, FMNL2, FMR1, FTSJ3, FUBP3, FUS, FXR1, FXR2, G3BP1, G3BP2, GAP43, GAPDH, GATA3, GDI1, H1-0, H1-10, H1-3, H1-5, H2AC20, H2AZ2, H2BC21, H3-3A, H4C1, HADHA, HMGA1, HMGA2, HNRNPA0, HNRNPA1, HNRNPA2B1, HNRNPA3, HNRNPAB, HNRNPC, HNRNPD, HNRNPDL, HNRNPF, HNRNPH1, HNRNPH2, HNRNPH3, HNRNPK, HNRNPL, HNRNPM, HNRNPR, HNRNPU, HNRNPUL1, HP1BP3, HSP90AB1, HSPA12A, HSPA5, HSPA8, HSPA9, HSPB1, HSPD1, IGF2BP1, IGF2BP2, IGF2BP3, IGFBP5, ILF2, ILF3, IMMT, INA, INPP5F, ITPRID2, KHDRBS1, KHSRP, KIF21B, KIF2A, LACTB, LARP1, LEMD2, LIG3, LIMA1, LMNA, LMNB1, LRRC59, LRRFIP2, LSM12, LUC7L2, LUZP1, LYAR, MACROH2A1, MAGOH, MAP1B, MAP2, MAP6, MARCKS, MARCKSL1, MARK1, MARK3, MATR3, MGP, MOV10, MPRIP, MRPL22, MSI2, MTDH, MYEF2, MYH10, MYH14, MYH9, MYL12B, MYL6, MYL6B, MYO18A, MYO1C, MYO1D, MYO5A, NCBP1, NECAB2, NEFL, NEFM, NES, NKAP, NKAPD1, NONO, NOP16, NOP56, NPM1, NUCLEOLIN, NUFIP2, NVL, PABPC1, PABPC4, PABPN1, PARP1, PAWR, PCBP2, PCLO, PDE4DIP, PGAM5, PHF6, PKM, PLCD3, POLDIP3, PPP1CB, PPP1R12A, PPP1R18, PRKRA, PRP4K, PRPF19, PRPF8, PRPH, PRRC2A, PRRC2C, PSPC1, PTBP1, PTBP3, PUF60, RAI14, RAPGEF4, RBBP6, RBM14, RBM39, RBMS1, RBMX, RP9, RPL10, RPL10A, RPL11, RPL12, RPL13, RPL14, RPL15, RPL17, RPL18, RPL19, RPL21, RPL22, RPL23, RPL23A, RPL24, RPL27, RPL27A, RPL28, RPL3, RPL35, RPL38, RPL4, RPL5, RPL6, RPL7, RPL7A, RPL8, RPL9, RPLP0, RPLP2, RPS10, RPS11, RPS13, RPS14, RPS15, RPS15A, RPS16, RPS17, RPS18, RPS19, RPS2, RPS20, RPS23, RPS24, RPS25, RPS26, RPS28, RPS3, RPS3A, RPS4X, RPS5, RPS6, RPS7, RPS8, RPS9, RPSA, RRBP1, RRP12, RTCB, RTRAF, SAFB, SATB1, SF3B1, SF3B2, SF3B3, SFPQ, SLC25A3, SLC25A6, SLX9, SNCG, SNRNP70, SNRPA, SON, SPECC1L, SPTAN1, SPTBN1, SRP14, SRRM1, SRRM2, SRSF1, SRSF3, SRSF7, SRSF9, SSH1, STAU2, SUN2, SUPT16H, SVIL, SYNCRIP, SYNM, SYT1, SYT2, SYT7, TAF15, TAF2, TARDBP, TBC1D10B, TCOF1, TFAM, TFG, THRAP3, TJP1, TMA16, TMOD3, TMPO, TNRC6B, TOP1, TOP2A, TOP2B, TPM1, TPM2, TPM3, TPM4, TRIM28, TRPS1, TSLIG3A, TSR1, TUBA1C, TUBB, TUBB3, TUBB4A, TUFM, UACA, UBAP2L, UBTF, UCHL1, UPF1, USP10, VCP, VRK1, WTAP, XRCC1, XRCC6, YBX1, YBX3, YTHDF1, YTHDF2, YWHAG, YWHAQ, YWHAZ, ZC2HC1A, ZC3H11A, ZCCHC17, ZNF593
